Paper: PMC6382841
Source: Rummagene, which extracts columns of genes from supplementary tables. Genes are given as human symbols even where the study used another organism, and not in the table's order.

Column: 41419_2019_1417_MOESM2_ESM.docx-0-Gene
Caption: used as an internal control. The primers used for qPCR were listed in Table **S2**  Supplementary Table 2
Genes (13): NANOG, POU5F1, YTHDF2, METTL3, JAK2, PAX6, GATA6, SOX2, GAPDH, FOXA2, FGF5, SOCS3, KLF4
